Source: Rummagene, which extracts columns of genes from supplementary tables. Genes are given as human symbols even where the study used another organism, and not in the table's order.

Genes (5): GSDMD, SLC31A1, GSDME, OPA1, GSDMC
Column: IJO-66-4-05737-Supplementary_Data2.pdf-0-Antibody

Paper: PMC11900939
